Source: Rummagene, which extracts columns of genes from supplementary tables. Genes are given as human symbols even where the study used another organism, and not in the table's order.

Genes (10): AR, FKBP4, GATA2, HOXB13, MDM4, RPL22L1, SLC16A10, TBX3, UBP1, WDR62
Column: TMCB_A_2401465_SM5449.docx-0-Essential_Gene_Comparison_in_DepMap_and_Present_Screen

Genes (21): AGAP2, ASB2, CDC7, CENPA, CENPW, DPF1, DPYS, FAT2, FCGR2A, HOXA9, KALRN, KNTC1, LRRC36, LRRCC1, MCM2, PRIM1, SDR9C7, SLC25A48, SLC35F3, SOX4, UBE2C
Column: TMCB_A_2401465_SM5449.docx-3-Genes_RNA-Seq_and_CRISPR_Screen_Overlap

Paper: PMC11583586
